Paper: PMC12701750
Gene lists read by software from the paper's tables and supplementary files (Rummagene). Names were converted to human gene symbols, whatever the organism studied; row order is not kept.

Column: IEJ-59-105-s001.docx-1-Gene_Symbol
Genes (47): ACE ACTB ADAMTS13 ADAMTS18 ANTXR1 BSG BST1 CCL2 CCL5 CD34 CDH5 CX3CL1 CXCR5 EDN1 EDN2 EDNRA EPHB4 FAM174B FLT1 FLT4 GAPDH GUSB HEY2 HPRT1 ICAM1 KDR KIT LHX6 NOS2 NOS3 NOTCH1 NPPB NPR1 NRP1 NRP2 OCLN PECAM1 PROM1 PTGIS RASGRF2 SELE SELL SELPLG TYMP VCAM1 VEGFA VWF

Column: IEJ-59-105-s001.docx-3-Unnamed_1
Genes (98): ADAM8 ALCAM B3GAT1 BCAM BTLA CCR7 CD14 CD177 CD19 CD1A CD2 CD22 CD24 CD244 CD27 CD276 CD28 CD33 CD34 CD36 CD37 CD38 CD3E CD4 CD40LG CD44 CD47 CD48 CD5 CD52 CD53 CD55 CD58 CD59 CD6 CD63 CD69 CD7 CD70 CD72 CD79A CD80 CD81 CD86 CD8A CD9 CD99 CDCP1 CR1 CR2 CRTAM CSF1R CSF2RB CSF3R CTLA4 CXCR5 DPP4 EPCAM ERBB2 FCER2 FLT3 FUT4 GP1BA GYPA HLA-DPB1 ICAM1 ICAM3 ICOS IGF1R IGF2R IL1R1 IL1R2 IL2RA IL2RB IL3RA IL6R JAG1 KIT LAG3 LAMP1 LEPR LY75 MUC1 NCAM1 PDCD1 PECAM1 PLAUR PROCR PTPRC SDC1 SELL TEK TF TFRC TLR2 TLR3 TREM1 VCAM1

Column: IEJ-59-105-s001.docx-3-Unnamed_2
Genes (146): ADAM17 ADAM8 ALCAM ANPEP B3GAT1 BCAM BSG BTLA CCR7 CD14 CD163 CD177 CD19 CD2 CD200 CD22 CD24 CD244 CD27 CD274 CD276 CD28 CD33 CD34 CD36 CD37 CD38 CD4 CD40 CD40LG CD44 CD46 CD47 CD48 CD5 CD52 CD53 CD55 CD58 CD59 CD6 CD63 CD69 CD7 CD70 CD72 CD80 CD81 CD86 CD9 CD99 CDCP1 CDH1 CDH2 CDH5 CEACAM5 CEACAM6 CEACAM8 CR1 CR2 CRTAM CSF1R CSF2RB CSF3R CTLA4 CXCR5 DPP4 ENTPD1 ERBB2 F3 FAS FASLG FCER2 FLT3 FUT4 GYPA GYPB HAVCR1 HAVCR2 HLA-DPB1 ICAM1 ICAM3 IGF1R IGF2R IL17RA IL1R1 IL2RB IL3RA IL6R IL6ST ITGA6 ITGAE ITGAV ITGB1 ITGB2 JAG1 KDR LAG3 LAMP1 LEPR MME MUC1 NCAM1 NGFR NT5E PDCD1 PECAM1 PLAUR PRNP PTPRC SCARB2 SDC1 SELE SELL SELP SELPLG SEMA7A SIGLEC9 SLAMF1 SLAMF8 SPN TFRC TLR2 TLR3 TNFRSF10D TNFRSF11A TNFRSF13B TNFRSF13C TNFRSF14 TNFRSF17 TNFRSF18 TNFRSF1A TNFRSF1B TNFRSF21 TNFRSF4 TNFRSF8 TNFRSF9 TNFSF10 TNFSF11 TNFSF13 TNFSF13B TNFSF14 TNFSF4 TNFSF8 TREM1 VCAM1

Column: IEJ-59-105-s001.docx-3-Unnamed_3
Genes (174): ADAM17 ADAM8 ALCAM ANPEP B3GAT1 BCAM BSG BTLA CCR7 CD14 CD163 CD177 CD19 CD1A CD2 CD200 CD22 CD24 CD244 CD27 CD274 CD276 CD28 CD33 CD34 CD36 CD37 CD38 CD3E CD4 CD40 CD40LG CD44 CD46 CD47 CD48 CD5 CD52 CD53 CD55 CD58 CD59 CD6 CD63 CD69 CD7 CD70 CD72 CD79A CD80 CD81 CD86 CD8A CD9 CD99 CDCP1 CDH1 CDH2 CDH5 CEACAM1 CEACAM3 CEACAM5 CEACAM6 CEACAM8 CR1 CR2 CRTAM CSF1R CSF2RB CSF3R CTLA4 CXCR5 DPP4 ENG ENTPD1 EPCAM ERBB2 F3 FAS FASLG FCER2 FCGR2A FCGR2B FCGR3A FLT3 GP1BA GYPA GYPB HAVCR1 HAVCR2 ICAM1 ICAM3 ICOS IGF1R IGF2R IL13RA1 IL13RA2 IL17RA IL1R1 IL1R2 IL2RA IL2RB IL3RA IL6R IL6ST ITGA2B ITGA4 ITGA5 ITGA6 ITGAE ITGAL ITGAM ITGAV ITGAX ITGB1 ITGB2 JAG1 KDR KIR2DL2 KIT LAG3 LAMP1 LEPR LY75 MME MS4A1 MUC1 NCAM1 NGFR NT5E PDCD1 PDCD1LG2 PECAM1 PLAUR PRNP PROCR PTPRC SCARB2 SDC1 SELE SELL SELP SELPLG SEMA7A SIGLEC9 SLAMF1 SLAMF8 SLC3A2 SPN TEK TFRC TLR2 TLR3 TNFRSF10D TNFRSF11A TNFRSF13B TNFRSF13C TNFRSF14 TNFRSF17 TNFRSF18 TNFRSF1A TNFRSF1B TNFRSF21 TNFRSF4 TNFRSF8 TNFRSF9 TNFSF10 TNFSF11 TNFSF13 TNFSF13B TNFSF14 TNFSF8 TREM1 VCAM1
